Paper: PMC5725118
Source: Rummagene, which extracts columns of genes from supplementary tables. Genes are given as human symbols even where the study used another organism, and not in the table's order.

Column: oncotarget-08-99601.nxml--Gene_symbol
Caption: because a HR calculated from a disproportionate distribution is not reliable. Thus, 2527 genes (1**3**)  Top 40 genes affecting hazard ratioNRN1LNDUFB11ING4ZBTB8BGPR35B4GALT2C14ORF178SARSACADVLRPS29CER1HOXC8NPPCPMVKLAMTOR5NEURL1RBPJLBAG1RNASEH2CRWDD1OR8S1MRPS5PRMT1SIGLEC12WDR83OSMRPL46COX14ZNF581AUNIPPARLCTDNEP1CIB2PAF1NUDT2COQ10AB4GALT7CTNSSNX21PEG10NEIL2
Genes (38): ACADVL, AUNIP, B4GALT2, B4GALT7, BAG1, CER1, CIB2, COQ10A, COX14, CTDNEP1, CTNS, GPR35, HOXC8, ING4, LAMTOR5, MRPL46, MRPS5, NDUFB11, NEIL2, NEURL1, NPPC, NRN1L, NUDT2, OR8S1, PAF1, PARL, PEG10, PMVK, PRMT1, RBPJL, RNASEH2C, RPS29, RWDD1, SIGLEC12, SNX21, WDR83OS, ZBTB8B, ZNF581
